Paper: PMC8712810
Source: Rummagene, which extracts columns of genes from supplementary tables. Genes are given as human symbols even where the study used another organism, and not in the table's order.

Column: EHF2-8-4780-s001.docx-1-gene
Caption: in heart failure progression and implicated in pathophysiology of heart failure (Supporting Information, Table **S1**)  Table S1. Baseline characteristics of patients in the exploratory cohort of matched survivors and non‐survivors with HF due to idiopathic cardiomyopathy. Table S2. A total of 83 transcripts involved in heart failure were analysed in surviving and non‐surviving heart failure patients. Table S3. Differentially myocardial expressed genes (n = 14) in CCMP survivors and non‐survivors vs control patients.(*p < 0.05;**p < 0.01;***p < 0.001;****p < 0.0001 vs Controls). Figure S1. Panel A: Fold increase in SERPINA3 protein secretion in human umbilical vein endothelial cells (HUVEC) and circulating precursor blood outgrowth endothelial cells (BOEC) after IL‐1β and TNF‐α stimulation compared to unstimulated cells. Panel B: IL‐1β stimulation of HCAEC induces SERPINA3 secretion and an increase in both SERPINA3 transcripts and protein. Panel C: Brefeldin A, a blocker of protein secretion through the ER/Golgi, is able to block SERPINA3 secretion. Figure S2. Relationship between SERPINA3 levels and clinical outcome in combination with both NT‐proBNP and ST2. Panel A shows Kaplan‐Meier curves of all‐cause mortality till one year. Panel B shows composite endpoint of survival and first unplanned cardiac readmission  Click here for additional data file
Genes (60): ADAM9, ADM, ANGPT1, APLN, ATP5F1B, BTG2, CCL2, CDH5, CNP, COL1A1, COL4A3, CORIN, DPP4, EGFR, EGR1, F3, FGF1, FGF2, FGFR1, FGFR3, FLT1, FN1, GDF15, HTRA1, IL33, LGALS3, MAPK14, MCAM, MDK, MDM2, MMP9, MYH10, NPPA, NPPB, NPR1, NUCB2, PDGFB, PDGFRB, PDHB, PGF, PHB2, PLTP, POSTN, PPARG, PTK2, PTK2B, QSOX1, RGS2, RGS3, S100A9, SERPINA3, SLC2A4, TIMP1, TIMP3, TLR4, TLX2, TP53, UCP3, VEGFA, VEGFC

Column: EHF2-8-4780-s001.docx-2-Gene_symbol
Genes (11): COL1A1, GDF15, MDM2, MMP14, MYH10, NPPA, NPPB, PHB2, POSTN, QSOX1, SERPINA3
